Paper: PMC10929822
Source: Rummagene, which extracts columns of genes from supplementary tables. Genes are given as human symbols even where the study used another organism, and not in the table's order.

Column: aging-16-205569-s001.pdf-0-Gene
Genes (12): ALDOA, DARS2, ENO1, GAPDH, GPI, HK2, LDHA, PFKL, PGAM1, PGK1, PKM, SLC2A1
